Gene lists read by software from the paper's tables and supplementary files (Rummagene). Names were converted to human gene symbols, whatever the organism studied; row order is not kept.

Genes (406): AAAS ABCB7 ABCD3 ACAA2 ACADVL ACAT1 ACO2 ACOT9 ACOX1 ACSL3 ACTN1 ACTN4 ADAR ADPGK AGPS AHNAK AIFM1 AKR1C3 ALDH18A1 ALDH1B1 ALDH2 ALG1 ALYREF ANPEP ANXA1 ANXA6 AP2A1 API5 ARHGAP1 ARSL ASPH ATAD3A ATL3 ATP1A1 ATP2A2 ATP5PD ATP5PO ATP6V1A ATXN2L AURKAIP1 BTF3 BUB3 CA12 CAND1 CANX CAP1 CAT CCDC47 CCT3 CCT4 CCT6A CCT7 CCT8 CKAP4 CLPB CLPTM1 CLPTM1L CLTC CLUH CNDP2 CNN2 COPA COPB1 COPB2 COQ6 CPT1A CPT2 CRYZ CS CSTF2 CSTF3 CTNNA1 CTNNB1 CYP24A1 DAP3 DARS2 DDB1 DDOST DDX1 DDX17 DDX21 DDX6 DHX15 DHX30 DHX9 DNAJA1 DNAJC10 DPYSL2 DYNC1H1 DYNC1I2 EARS2 ECH1 EEF1B2 EEF1D EEF1G EEF2 EGFR EHD1 EIF2A EIF2S1 EIF3E EIF3L EIF4A1 ELAVL1 ELOVL5 EMC1 EMC2 ENO1 EPHA2 EPHX1 ESYT2 ETF1 ETFA EXOSC10 FADS1 FADS2 FAR1 FARSB FASN FASTKD4 FASTKD5 FDFT1 FEN1 FH FUBP1 FUS FUT8 G6PD GBA1 GFM1 GLS GNPAT GOT2 GPD2 GPI H1-3 HACL2 HADH HADHA HADHB HDLBP HK1 HMOX1 HMOX2 HNRNPH1 HSD17B10 HSD17B12 HSD17B4 HSDL2 HSP90AB1 HSPD1 IARS2 IDH2 IGF2BP1 ILF2 ILF3 IMPDH2 ITGB1 KHSRP KPNA2 KPNB1 KRT18 KTN1 KYNU LARS1 LARS2 LASP1 LBR LDHB LETM1 LMNA LONP1 LRPPRC LRRC59 LSS MAN2A1 MAPRE1 MCCC2 MCM2 MCM4 MCM7 MDH2 ME2 MIPEP MRPL4 MRPL50 MRPS16 MSH2 MTA1 MTCH2 MTHFD1 MTREX MYBBP1A MYH9 MYO1B MYO1C MYOF NAT10 NCAPD2 NCEH1 NCLN NDC1 NDUFA10 NDUFA9 NDUFB9 NDUFS1 NDUFS2 NDUFS7 NIPSNAP1 NNT NONO NPC1 NPM1 NQO1 NSDHL NT5DC2 NUCLEOLIN NUP155 NUP160 NUP188 NUP205 NUP210 NUP93 NUP98 NXF1 OAT OGDH OPA1 P4HA1 P4HB PA2G4 PABPC1 PABPC4 PARP1 PC PCBP1 PCK2 PCNA PCYOX1 PDIA5 PDIA6 PDLIM5 PDLIM7 PDS5A PGD PHB2 PICALM PIGK PIGO PIGS PIGT PITRM1 PLOD1 PLOD2 PNPT1 POLDIP2 PON2 PPP1CA PPP2R1A PRDX1 PRDX3 PRKCA PRKDC PRPF19 PSMD1 PSMD12 PSMD6 PTBP1 PTCD3 PTGES2 PTPN1 PTRH2 PUF60 RAB10 RAB1A RAB5C RAB7A RACK1 RAN RBM14 RDH11 RDX RECQL RFC5 RHOT2 RPL10 RPL10A RPL11 RPL13 RPL14 RPL15 RPL18 RPL18A RPL19 RPL21 RPL22 RPL32 RPL34 RPL4 RPL6 RPL7A RPL8 RPL9 RPLP2 RPN1 RPN2 RPS11 RPS12 RPS13 RPS14 RPS16 RPS17 RPS26 RPS3 RPS3A RPS4X RPS5 RPS7 RPS8 RPS9 RRM1 RTCB RTRAF RUVBL1 RUVBL2 SACM1L SCAMP1 SCAMP4 SDHB SEC22B SEC23A SEC61G SEH1L SEL1L SEPHS1 SF1 SF3B1 SF3B3 SF3B4 SFPQ SFXN1 SFXN3 SGPL1 SLC25A10 SLC25A12 SLC25A13 SLC25A3 SLC25A5 SLC25A6 SMARCD2 SMU1 SND1 SNRNP200 SPCS2 SPTBN1 SPTLC2 SRP54 SRSF7 SSBP1 STOM STOML2 STRAP STT3B SUPV3L1 SURF4 SYNCRIP TAGLN2 TCP1 TECR TEX10 TFRC TIMM50 TLN1 TMEM43 TMPO TMX3 TOMM40 TOMM70 TRAP1 TRIM28 TRMT10C TUBB TUBB3 TUBGCP2 TUFM TXNDC12 TXNRD1 U2AF2 UBAP2L UFL1 UGDH UGGT1 UGP2 UQCRC1 UQCRC2 USP39 VDAC1 VDAC2 VDAC3 XPO1 XRCC5 XRCC6 XRN2 YBX1 YWHAZ ZMPSTE24
Column: CHEM-25-12644-s001.xlsx-ILS-1_soluble_fraction-Gene_name
Caption: Supplementary  Click here for additional data file

Genes (134): ACTN4 ADAR AKR1C1 ASNS ASPH BOP1 CENPV CHD4 CPSF1 CSTF1 CSTF3 DCAF13 DDB1 DDB2 DDX1 DDX17 DDX18 DDX21 DDX31 DDX54 DDX56 DHX15 DHX9 DNTTIP2 EIF4A1 ELAVL1 FBL FTSJ3 FUBP1 GNL3 GTF3C4 GTPBP4 H1-2 H1-3 H1-5 HCFC1 HDAC2 HEATR1 HK1 HLTF HNRNPH1 HNRNPL ILF2 ILF3 KHSRP KRT18 LIG3 LMNA LMNB1 LMNB2 LUC7L MACROH2A1 MTA1 MTREX MYBBP1A MYEF2 MYH9 NAT10 NCOR2 NOC3L NOC4L NOL6 NOL9 NONO NOP2 NOP56 NOP58 OGT PABPC1 PAK1IP1 PARP1 PDCD11 POLE2 POLR2A POLR2B PRKDC PRPF19 PRPF6 PRPF8 PTBP1 PUF60 PUM3 PWP2 RACGAP1 RBM14 RBM4 RBMX RECQL RPL15 RPL4 RPL6 RPL7A RPL7L1 RPN1 RPS5 RPS8 RRP12 RSL1D1 SF3A3 SF3B1 SF3B3 SF3B4 SFPQ SMARCA5 SMARCD1 SMC3 SMU1 SND1 SNRNP200 SSRP1 SUPT16H SYNCRIP TBL3 TOP2A TOP2B TRIM28 TUBB U2AF2 USP39 UTP14A UTP15 UTP20 UTP4 UTP6 VDAC2 WDR3 WDR36 WDR43 XRCC5 XRN2 ZC3H14 ZNF281 ZNF326 ZNF384
Column: CHEM-25-12644-s001.xlsx-ILS-1_insoluble_fraction-Gene_name
Caption: Supplementary  Click here for additional data file

Genes (801): AARS1 ABCB7 ABCD3 ABCE1 ABCF1 ABCF2 ACAA2 ACAD9 ACADVL ACAT1 ACAT2 ACO2 ACOT9 ACOX1 ACSL1 ACSL3 ACTG1 ACTN1 ACTN4 ACTR10 ACTR1A ACTR2 ACTR3 ADAR ADSL ADSS2 AGPS AGTRAP AHCY AHNAK AIFM1 AIMP1 AKR1B1 AKR1B10 AKR1C1 AKR1C2 AKR1C3 ALDH18A1 ALDH1B1 ALDH2 ALDH3A1 ALDH7A1 ALDOC ALYREF ANPEP ANXA1 ANXA10 ANXA6 AP1G1 AP2A1 AP2A2 AP2M1 AP3D1 APEH APEX1 API5 ARHGAP1 ARL1 ARPC1B ARPC2 ARPC5 ARSL ASNS ASPH ATAD3A ATL2 ATL3 ATP1A1 ATP2A2 ATP2B1 ATP5MK ATP6V1A ATP6V1B2 ATP6V1H ATXN2L B4GALT1 BAG3 BLVRA BUB3 C1QBP CA12 CACYBP CALU CAND1 CANX CAP1 CAPN1 CAPN2 CAPNS1 CAPRIN1 CARM1 CARS1 CAT CBR1 CCAR2 CCDC47 CCT3 CCT4 CCT6A CCT7 CCT8 CDC5L CEBPZ CEMIP2 CHORDC1 CKAP4 CKAP5 CLIC1 CLINT1 CLTC CLUH CNDP2 CNOT1 COPA COPB1 COPB2 COPE COPG2 COPS2 COPS3 COPS4 COPS5 CORO1C CPNE3 CPSF6 CPSF7 CPT1A CPT2 CRYZ CS CSE1L CSNK2A2 CSTB CSTF1 CSTF2 CSTF3 CTNNA1 CTNNB1 CUL1 CUL2 CUL3 CUL4A CUL4B CYFIP1 CYP24A1 CYP51A1 DARS1 DARS2 DDB1 DDB2 DDOST DDX1 DDX17 DDX18 DDX21 DDX24 DDX42 DDX46 DDX6 DHX15 DHX29 DHX30 DHX36 DHX38 DHX9 DIAPH1 DIP2B DLD DLST DNAJA2 DNAJC10 DNAJC7 DNM1 DNM1L DNM2 DNMT1 DPP9 DPYSL2 DSG2 DYNC1H1 DYNC1I2 DYNLT1 ECH1 EDC4 EEF1A2 EEF1D EEF1G EEF2 EGFR EHD1 EHD2 EIF2A EIF2AK2 EIF2S1 EIF2S2 EIF3D EIF3E EIF3F EIF3L EIF3M EIF4A1 EIF5 ELAC2 ELAVL1 ELMO2 ELOVL5 EMC1 EMD ENO1 EPHX1 EPRS1 EPS15L1 ERC1 ERH ERLIN2 ERP44 ESYT2 ETF1 ETFA EXOC4 EXOSC10 FADS2 FAH FAM91A1 FANCI FARSB FASN FASTKD4 FASTKD5 FDFT1 FEN1 FH FHOD1 FKBP4 FKBP8 FLII FLOT1 FSCN1 FUS G6PD GALE GALNT2 GART GBA1 GBF1 GCLC GCLM GDI2 GEMIN5 GFM1 GFPT1 GLOD4 GLRX3 GLS GMPS GNE GNPAT GNPDA1 GNPNAT1 GOT2 GPD2 GRSF1 GSPT1 GTF2I GTPBP4 HACD3 HACL2 HADH HADHA HADHB HCFC1 HDLBP HEATR1 HERC4 HEXB HIBADH HK1 HMGB1 HMOX2 HNRNPA0 HNRNPAB HNRNPH1 HNRNPL HPRT1 HSD17B10 HSD17B12 HSD17B4 HSDL2 HSP90AB1 HSPD1 HSPH1 HUWE1 HYOU1 IARS2 IDE IDH2 IDH3B IGF2BP1 IGF2R ILF2 ILF3 IMMT IMPDH2 INF2 IPO4 IPO7 IPO8 IPO9 IREB2 ISOC2 ITGB1 ITPA ITPRIP JUP KARS1 KHDRBS1 KHSRP KIFBP KPNA1 KPNA2 KPNA4 KPNB1 KRT18 KTN1 KYNU LARP1 LARS1 LBR LDHB LETM1 LGALS1 LMAN1 LMAN2 LMNA LNPEP LONP1 LRPPRC LRRC59 LSS LTA4H MACF1 MAGED2 MAGT1 MALT1 MAN2A1 MAP2K4 MAP4 MAPRE1 MAT2A MAT2B MBOAT7 MCCC2 MCM2 MCM4 MCM5 MCM6 MCM7 MCTS1 MDH2 ME1 ME2 MEMO1 METAP2 MGST1 MIPEP MISP MMS19 MRE11 MRPL15 MRPL37 MRPL4 MSH2 MSH3 MTA1 MTA2 MTCH2 MTHFD1 MTHFD1L MTOR MTREX MVP MYBBP1A MYH10 MYH9 MYL6 MYO1B MYO1C MYO1E MYOF NAA10 NAA25 NAGK NAP1L1 NAP1L4 NARS1 NASP NAT10 NCAPD2 NCAPG NCBP1 NCEH1 NCKAP1 NCLN NDC1 NDUFA10 NDUFA9 NDUFS1 NDUFS2 NELFB NIPSNAP1 NNMT NNT NONO NOP58 NPC1 NPEPPS NPLOC4 NPM1 NQO1 NRDC NSDHL NSF NSFL1C NSUN2 NT5C2 NT5DC1 NT5DC2 NUCLEOLIN NUDT21 NUFIP2 NUP107 NUP133 NUP155 NUP160 NUP188 NUP205 NUP210 NUP37 NUP85 NUP93 NUP98 NXF1 OAT OGA OGDH OGT OPA1 P4HA1 P4HB PA2G4 PABPC1 PABPC4 PAICS PALLD PAPSS1 PAPSS2 PARP1 PC PCBP1 PCBP2 PCCA PCK2 PCNA PCYOX1 PDIA6 PDLIM5 PDS5A PDS5B PEPD PES1 PFAS PFDN5 PFKL PFN1 PFN2 PGD PGLS PGM1 PGM3 PHB1 PIGK PIGS PIGT PIGU PIK3R4 PIP4K2C PITRM1 PLA2G4A PLIN3 PLOD1 PLOD2 PLS3 PMPCA PNPT1 POLD1 POLR2B POLRMT PON2 PPA2 PPP1CA PPP2R1A PPP2R2A PPP5C PRDX1 PRDX3 PREP PRKCA PRKDC PRMT5 PRPF19 PRPF31 PRPF4 PRPF6 PRPF8 PRRC1 PSAT1 PSMA2 PSMA3 PSMA4 PSMA5 PSMA6 PSMB1 PSMB2 PSMB3 PSMB4 PSMB5 PSMC1 PSMC2 PSMC3 PSMC4 PSMC5 PSMD1 PSMD11 PSMD12 PSMD13 PSMD3 PSMD5 PSMD6 PSMD7 PSME1 PSME2 PSME4 PTBP1 PTCD3 PTGES2 PTPN23 PTRH2 PUF60 PUS7 PYGB PYGL QSOX2 RAB10 RAB3GAP2 RAB5C RAB7A RACK1 RAD50 RAN RANBP1 RANGAP1 RARS1 RAVER1 RBM14 RCC2 RECQL RFC2 RNPEP RO60 ROCK2 RPL10A RPL11 RPL13 RPL14 RPL15 RPL18 RPL18A RPL21 RPL22 RPL23 RPL30 RPL32 RPL38 RPL4 RPL5 RPL6 RPL7A RPL8 RPL9 RPLP1 RPN1 RPN2 RPS11 RPS12 RPS13 RPS14 RPS16 RPS17 RPS25 RPS28 RPS3 RPS3A RPS4X RPS5 RPS6 RPS6KA3 RPS7 RPS8 RPS9 RRBP1 RRM1 RRP12 RRP1B RSL1D1 RTCB RTRAF RUVBL1 RUVBL2 S100A10 S100A6 SAFB2 SAMM50 SART3 SCAMP3 SCD SCFD1 SDHA SDHB SEC23A SEC23B SEC23IP SEC24A SEC24B SEC24C SEC63 SEH1L SEL1L SEPHS1 SERPINB6 SERPINH1 SF1 SF3A1 SF3A3 SF3B1 SF3B3 SF3B4 SFPQ SFXN1 SGPL1 SHMT1 SKIC8 SLC25A11 SLC25A12 SLC25A13 SLC25A24 SLC25A3 SLC25A5 SLC25A6 SLC27A2 SLC27A4 SMARCA5 SMARCC2 SMARCD2 SMC3 SMC4 SMS SMU1 SND1 SNRNP200 SNRPD3 SNX1 SNX8 SOAT1 SPR SPTAN1 SPTBN1 SPTLC2 SQSTM1 SRC SRM SRP14 SRP54 SRP68 SRRT SSB SSBP1 SSRP1 STAT1 STAT3 STAU1 STOM STOML2 STRAP STRN STRN3 STT3B SUPT16H SUPT5H SUPT6H SURF4 SYNCRIP TAGLN2 TALDO1 TAOK1 TARS1 TBCD TBCE TCERG1 TCP1 TECR TEX10 TFRC THOP1 TIMCC TIMM50 TLE3 TLN1 TM9SF2 TMED10 TMEM263 TMEM43 TMPO TMX3 TNPO1 TNPO3 TNS3 TOMM40 TOMM70 TPP2 TPR TRAP1 TRIM25 TRIM28 TRIM47 TRMT10C TRMT1L TRMT6 TSLIG3A TSLIG3B TSR1 TTLL12 TUBA1C TUBA4A TUBB3 TUBB6 TUBGCP2 TUFM TXN TXNDC12 TXNDC17 TXNRD1 U2AF2 UBA2 UBAP2L UBE2O UBE3C UBR4 UGDH UGGT1 UGP2 UMPS UNC45A UPF1 UQCRC1 UQCRC2 USP10 USP39 USP5 USP7 UTP14A UTP20 VAC14 VARS1 VAT1 VBP1 VDAC1 VDAC2 VDAC3 VPS13C VPS26A WARS1 WASHC4 XPNPEP1 XPO1 XPO5 XPO7 XPOT XRCC5 XRCC6 XRN2 YARS1 YARS2 YTHDC2 YTHDF1 YWHAG YWHAQ YWHAZ ZC3H4 ZC3HAV1 ZMPSTE24 ZW10
Column: CHEM-25-12644-s001.xlsx-ILS-2_soluble_fraction-Gene_name
Caption: Supplementary  Click here for additional data file

Genes (249): AATF ACIN1 ACTG1 ACTN1 ACTN4 AKR1C1 ALYREF ANXA1 ASNS ASPH BANF1 BAZ1B BCLAF1 BMS1 BOP1 BRD4 BYSL CBX3 CCAR1 CCT6A CDC5L CEBPZ CKAP4 CLTC CORO1C CPSF1 CSTF2 DBN1 DCAF13 DDB1 DDX10 DDX17 DDX18 DDX21 DDX23 DDX24 DDX27 DDX31 DDX46 DDX54 DDX56 DDX6 DHX15 DHX9 DKC1 DNTTIP2 EBNA1BP2 EIF2AK2 EIF4A1 EIF6 ELAVL1 EMD ENO1 ESF1 FBL FTSJ3 FUBP1 FUS G6PD GLB1 GNL2 GNL3 GSN GTPBP4 H1-2 H1-5 HCFC1 HEATR1 HNRNPA0 HNRNPA3 HNRNPAB HNRNPC HNRNPH1 HNRNPH2 HNRNPK HNRNPL HP1BP3 HSP90AB1 IGF2BP1 ILF2 ILF3 KHDRBS1 KIF23 KPNB1 KRT18 LMNA LMNB1 LMNB2 MACROH2A1 MACROH2A2 MAK16 MDC1 MECP2 MKI67 MPHOSPH10 MYBBP1A MYEF2 MYH9 MYL6 MYO1B MYO1C NAT10 NIFK NIP7 NLE1 NOC2L NOC3L NOL11 NOL6 NOL7 NONO NOP14 NOP2 NOP56 NOP58 NPM1 NUCLEOLIN PABPC1 PARP1 PCBP1 PCBP2 PCNA PDCD11 PES1 PFKP PFN1 PHIP PNN POLR2A PRDX1 PRP4K PRPF19 PRPF6 PRPF8 PSIP1 PSPC1 PTBP1 PUF60 PWP2 RACGAP1 RACK1 RAD21 RALY RAN RBBP4 RBM14 RBM15 RBM17 RBM28 RBM4 RBM45 RBMX RCC1 RCL1 RPF1 RPF2 RPL10A RPL14 RPL15 RPL18 RPL18A RPL21 RPL23A RPL4 RPL5 RPL6 RPL7 RPL7A RPL7L1 RPN2 RPRD1B RPS11 RPS14 RPS16 RPS17 RPS3 RPS5 RPS6 RPS8 RPS9 RRP1 RRP12 RRP1B RRP9 RRS1 RSF1 RSL1D1 RUVBL1 RUVBL2 SAFB SART1 SF3A1 SF3A2 SF3A3 SF3B1 SF3B3 SF3B4 SFPQ SLTM SMARCA1 SMARCA5 SMC3 SMNDC1 SMU1 SNRNP200 SNRPA1 SNRPD2 SNU13 SNW1 SON SPTBN1 SRRM1 SRSF1 SRSF7 SRSF9 SSBP1 SSRP1 STAU1 SUPT16H SYNCRIP TBL3 TOP1 TOP2A TOP2B TP53BP1 TRIM28 TUBA1B TUBB3 U2AF2 U2SURP USP39 UTP14A UTP15 UTP18 UTP20 UTP4 UTP6 VDAC1 WDR12 WDR3 WDR36 WDR43 WDR75 XRCC5 XRCC6 YWHAZ ZC3H14 ZFR ZNF326
Column: CHEM-25-12644-s001.xlsx-ILS-2_insoluble_fraction-Gene_name
Caption: Supplementary  Click here for additional data file

Genes (958): AAAS AARS1 ABCB7 ABCD3 ABCE1 ABCF1 ABCF2 ABHD10 ACAA1 ACAA2 ACAD9 ACADSB ACADVL ACAT1 ACBD3 ACOT9 ACOX1 ACSL1 ACSL3 ACTG1 ACTN1 ACTN4 ACTR1A ACTR2 ACTR3 ADAR ADNP AFG3L2 AGPAT5 AGPS AGTRAP AHCY AHNAK AHNAK2 AHSA1 AIFM1 AIMP1 AK2 AKR1B1 AKR1B10 AKR1C3 ALDH18A1 ALDH1B1 ALDH2 ALDH3A1 ALDH7A1 ALG1 ALG2 ALYREF ANP32B ANP32E ANPEP ANXA1 ANXA10 ANXA11 ANXA6 ANXA7 AP1B1 AP1G1 AP2A1 AP2A2 AP2M1 AP3B1 APEX1 API5 APMAP ARHGAP1 ARPC1B ARPC2 ARSL ASNS ASPH ATAD3A ATL2 ATL3 ATP13A1 ATP1A1 ATP1B1 ATP2A2 ATP2B1 ATP5F1C ATP5MK ATP5PD ATP5PO ATP6V1A ATP6V1B2 ATP6V1E1 ATP6V1H ATXN2L B4GALT1 BAG3 BASP1 BAZ1B BCAP31 BCKDHA BCLAF1 BTF3 BUB3 C1QBP CACYBP CALD1 CALU CAND1 CANX CAP1 CAPN1 CAPN2 CAPNS1 CAPRIN1 CAPZA1 CARM1 CAST CAT CAVIN1 CBR1 CCAR1 CCAR2 CCDC22 CCDC47 CCDC51 CCDC6 CCT3 CCT4 CCT6A CCT7 CCT8 CDC5L CDS2 CEBPZ CELF1 CEMIP2 CHCHD3 CHD4 CHKA CHORDC1 CKAP4 CKAP5 CLCC1 CLIC1 CLPB CLPTM1 CLTC CLUH CMAS CNDP2 CNOT1 COLGALT1 COPA COPB1 COPB2 COPE COPG2 COPS2 COPS3 COPS4 COPS5 COPS6 COQ6 CORO1C COX7A2L CPNE3 CPOX CPSF1 CPSF3 CPSF6 CPSF7 CPT1A CPT2 CRAT CRTAP CRYZ CS CSE1L CSNK2A2 CSTB CSTF1 CSTF2 CSTF3 CTNNA1 CTNNB1 CTNNBL1 CTSB CUL1 CUL2 CUL3 CUL4A CUL4B CYB5R3 CYP24A1 DAD1 DARS1 DARS2 DDB1 DDOST DDX1 DDX17 DDX18 DDX21 DDX23 DDX24 DDX27 DDX28 DDX42 DDX46 DDX54 DDX6 DEK DHCR7 DHX15 DHX29 DHX30 DHX37 DHX38 DHX9 DIDO1 DIMT1 DLAT DLD DLST DNAJA2 DNAJB12 DNAJC1 DNAJC10 DNAJC3 DNAJC7 DNM1 DNM1L DNM2 DNMT1 DPM1 DPP9 DPY19L1 DPYSL2 DSG2 DYNC1H1 DYNC1I2 ECH1 ECHS1 EDC4 EEA1 EEF1D EEF1G EEF2 EGFR EHD1 EIF2A EIF2B3 EIF2B5 EIF2S1 EIF2S2 EIF3D EIF3E EIF3F EIF3L EIF3M EIF4A1 EIF5 EIF5B EIF6 ELAC2 ELAVL1 ELMO2 ELOVL5 EMC1 EMD ENO1 EPB41L2 EPHA2 EPHX1 EPRS1 EPS15L1 ERGIC1 ERH ERLIN2 ERO1A ERP44 ESYT2 ETF1 ETFA ETFB EWSR1 EXOSC10 EXOSC7 FADS1 FADS2 FAM120A FAR1 FARSB FASN FASTKD4 FASTKD5 FDFT1 FDXR FEN1 FH FKBP15 FKBP3 FKBP4 FKBP8 FLII FLOT1 FLVCR1 FSCN1 FTSJ3 FUS FUT8 FXR1 G6PD GAA GALNT2 GART GBA1 GBF1 GDI2 GEMIN5 GFM1 GFPT1 GJA1 GLCE GLG1 GLRX3 GLS GLUD1 GMPS GNAI1 GNB2 GNE GNL3 GOLGA2 GOLGA5 GOT2 GPAA1 GPD2 GPX8 GSPT1 GTF2I GTPBP4 H1-4 H6PD HACD3 HACL2 HADH HADHA HADHB HARS2 HCFC1 HDAC2 HDHD5 HDLBP HEATR1 HEXA HEXB HIBADH HK1 HM13 HMGB1 HMGB2 HMGB3 HMGCL HMOX1 HMOX2 HNRNPA0 HNRNPAB HNRNPH1 HNRNPL HP1BP3 HSD17B10 HSD17B11 HSD17B12 HSD17B4 HSDL2 HSP90AB1 HSPA2 HSPD1 HSPH1 HUWE1 HYOU1 IARS2 IDE IDH2 IDH3A IDH3B IGF2BP1 IGF2R ILF2 ILF3 IMMT IMPDH2 INF2 INTS7 IPO4 IPO7 IPO9 ISOC1 ISOC2 ITGB1 ITPRIP KARS1 KHDRBS1 KHSRP KPNA2 KPNA3 KPNA4 KPNB1 KRT18 KTN1 KYNU L2HGDH LARP1 LARP4 LARS1 LARS2 LASP1 LBR LCLAT1 LDHB LETM1 LIG3 LMAN1 LMAN2 LMNA LMNB1 LMNB2 LNPEP LONP1 LPGAT1 LRPPRC LRRC47 LRRC59 LSS LTA4H MACF1 MAGT1 MAN2A1 MAP4 MAPRE1 MAT2A MAT2B MAVS MCCC2 MCM2 MCM4 MCM5 MCM6 MCM7 MCTS1 MDH2 ME1 ME2 MESD METAP2 MGST1 MICU1 MICU2 MID1 MIPEP MISP MLEC MRE11 MRPL11 MRPL13 MRPL14 MRPL15 MRPL16 MRPL39 MRPL4 MRPL50 MRPS18B MRPS27 MRPS31 MRPS34 MRPS35 MRPS5 MRPS9 MSH2 MSH3 MTA1 MTA2 MTCH2 MTHFD1 MTHFD1L MTHFD2 MTREX MTX1 MVP MYBBP1A MYH9 MYL6 MYOF NAA10 NAA25 NAA35 NAGK NAP1L1 NAP1L4 NAPA NARS1 NASP NAT10 NCAPD2 NCEH1 NCKAP1 NCLN NDUFA10 NDUFA9 NDUFB1 NDUFB6 NDUFB8 NDUFB9 NDUFS1 NDUFS2 NDUFS7 NDUFV1 NDUFV2 NIPSNAP1 NLN NMT1 NNT NONO NOP2 NOP56 NOP58 NPC1 NPEPPS NPLOC4 NPM1 NQO1 NRDC NSDHL NSF NSFL1C NT5C2 NT5DC2 NUCB1 NUCLEOLIN NUDT21 NUFIP2 NUP133 NUP153 NUP155 NUP205 NUP210 NUP58 NUP88 NUP93 NUP98 NXF1 OAT OGDH OPA1 OSBP P4HA1 P4HB PA2G4 PABPC1 PABPC4 PAFAH1B1 PAICS PARP1 PARVA PC PCBP1 PCBP2 PCCA PCK2 PCNA PCYOX1 PDCD6 PDHB PDIA6 PDLIM5 PDPR PDS5A PDS5B PEPD PES1 PFAS PFDN5 PFN1 PGD PGRMC1 PGRMC2 PHB2 PICALM PIGK PIGS PIGT PITRM1 PLAA PLIN3 PLOD1 PLOD2 PLRG1 PLS3 PMPCA PNPT1 POFUT1 POLD1 POLD2 POLDIP2 POLR2A PON2 PON3 PPM1G PPP1CA PPP2R1A PPP2R2A PRCP PRDX1 PRDX3 PRKAR2A PRKCA PRKCSH PRKDC PRMT5 PRPF19 PRPF3 PRPF4 PRPF40A PRPF6 PRPF8 PRRC1 PRRC2C PSAT1 PSIP1 PSMA2 PSMA3 PSMA4 PSMA5 PSMA6 PSMB1 PSMB2 PSMB3 PSMB4 PSMB5 PSMB6 PSMC1 PSMC2 PSMC3 PSMC4 PSMC5 PSMD1 PSMD11 PSMD12 PSMD13 PSMD3 PSMD6 PSMD7 PSME1 PSME2 PSPC1 PTBP1 PTCD3 PTDSS2 PTGES2 PTPN1 PTRH2 PUF60 PUS7 PXN PYCR2 PYGB PYGL RAB10 RAB1A RAB34 RAB5C RAB7A RACK1 RAI14 RAN RANBP2 RAP1B RARS1 RAVER1 RBM14 RBM25 RBM26 RCC2 RDH11 RDX RECQL RFC2 RHOT2 RNH1 RNPEP ROCK2 RPA1 RPL10A RPL11 RPL13 RPL14 RPL15 RPL18 RPL18A RPL19 RPL21 RPL22 RPL23 RPL23A RPL29 RPL30 RPL32 RPL37A RPL38 RPL4 RPL5 RPL6 RPL7A RPL8 RPL9 RPLP1 RPLP2 RPN1 RPN2 RPRD1B RPRD2 RPS11 RPS12 RPS13 RPS14 RPS15 RPS16 RPS17 RPS20 RPS25 RPS28 RPS3 RPS3A RPS4X RPS5 RPS6 RPS6KA3 RPS7 RPS8 RPS9 RRAS RRBP1 RRM1 RRP12 RSL1D1 RTCB RTRAF RUVBL1 RUVBL2 S100A10 SACM1L SAE1 SAMHD1 SAMM50 SARS2 SART1 SART3 SCAMP3 SCARB2 SCD SCFD1 SCP2 SDCBP SDHA SDHB SEC23A SEC23B SEC23IP SEC24B SEC24C SEC61G SEC63 SEL1L SEPHS1 SF1 SF3A1 SF3A3 SF3B1 SF3B3 SF3B4 SFPQ SFXN1 SFXN3 SGPL1 SHTN1 SLC25A1 SLC25A10 SLC25A11 SLC25A12 SLC25A13 SLC25A20 SLC25A24 SLC25A3 SLC25A5 SLC25A6 SLC27A2 SLC27A4 SLC38A2 SLIRP SMARCA1 SMARCA5 SMARCC1 SMARCC2 SMARCD1 SMARCD2 SMARCE1 SMC3 SMC4 SMU1 SND1 SNRNP200 SNX2 SNX8 SOAT1 SOD2 SPATS2 SPCS2 SPTAN1 SPTBN1 SPTLC1 SPTLC2 SQSTM1 SRC SRP54 SRP68 SRPRA SRPRB SRRT SRSF1 SSB SSBP1 SSRP1 STAT1 STAU1 STIM1 STOM STOML2 STRAP STRN STRN3 STT3B STXBP3 SUCLG1 SUCLG2 SUPT16H SUPT5H SUPT6H SUPV3L1 SURF4 SYAP1 SYNCRIP TAF15 TAGLN2 TALDO1 TARS1 TBL2 TCERG1 TCOF1 TCP1 TECR TEX10 TFB2M TFRC TGFB1 TGFB2 THNSL1 THRAP3 TIAL1 TIMCC TIMM17B TIMM50 TLN1 TM9SF1 TM9SF4 TMED10 TMEM214 TMEM43 TMPO TMTC3 TMX2 TMX3 TNPO1 TNPO3 TOMM34 TOMM40 TOMM70 TOP1 TOR1AIP1 TOR1AIP2 TPP2 TPR TPT1 TRAM1 TRAP1 TRIM25 TRIM28 TRMT10C TRMT1L TRMT6 TSLIG3A TSLIG3B TST TUBA1B TUBA1C TUBA4A TUBB TUBB3 TUFM TXN TXNDC12 TXNRD1 U2AF2 UBA2 UBAP2 UBAP2L UBE3A UBQLN2 UFL1 UGDH UGGT1 UGP2 UMPS UNC45A UPF1 UQCRC1 UQCRC2 USP10 USP14 USP39 USP5 USP7 USP9X UTP14A VAPA VAPB VARS1 VAT1 VDAC1 VDAC2 VDAC3 VPS26A WARS1 WDR77 XPO1 XPO5 XPO7 XPOT XRCC5 XRCC6 XRN2 YARS1 YBX1 YKT6 YWHAG YWHAH YWHAQ YWHAZ ZC3H4 ZC3HAV1 ZMPSTE24 ZNF207 ZNF326
Column: CHEM-25-12644-s001.xlsx-ILS-1_PP_soluble_fraction-Gene_name
Caption: Supplementary  Click here for additional data file

Genes (399): AAAS AATF ABCF1 ACIN1 ACTG1 ACTN1 ACTN4 ADAR ADNP AHCTF1 AHNAK AHNAK2 AKR1C1 AKR1C2 AKR1C3 ALDH3A1 ALYREF ANXA1 ASNS ASPH ATRX BAZ1B BCLAF1 BMS1 BOP1 BPTF BRD4 BUB3 BYSL C1QBP CAD CAPZA1 CAPZB CBX3 CCAR1 CCAR2 CCDC86 CCT3 CCT4 CCT6A CD2BP2 CDC5L CEBPB CEBPZ CENPB CENPV CHD3 CHD4 CKAP4 CLTC COPA CORO1C CPSF1 CPSF3 CSTF2 CSTF3 CWF19L1 DBN1 DDB1 DDX10 DDX17 DDX18 DDX21 DDX23 DDX24 DDX27 DDX31 DDX41 DDX46 DDX54 DDX56 DDX6 DHX15 DHX9 DKC1 DNTTIP2 DYNC1H1 EBNA1BP2 EDC4 EEF1D EEF1G EEF2 EIF2AK2 EIF4A1 EIF6 ELAVL1 EMD ENO1 EP400 ESF1 EXOSC10 FASN FBL FIP1L1 FTSJ3 FUBP1 G6PD GART GATAD2A GATAD2B GFPT1 GNL2 GNL3 GPATCH4 GPI GTF2I GTF3C3 GTF3C4 GTF3C5 GTPBP4 H1-2 H1-3 H1-5 HCFC1 HDAC2 HEATR1 HLTF HMGA1 HNRNPA0 HNRNPAB HNRNPH1 HNRNPL HP1BP3 HSP90AB1 HSPA2 HSPH1 IGF2BP1 ILF2 IMPDH2 IRF2BP2 KDM1A KDM3B KHDRBS1 KHSRP KIF23 KIF4A KPNA2 KPNB1 KRR1 KRT18 LAS1L LMNA LMNB1 LMNB2 MACROH2A1 MACROH2A2 MAK16 MCM7 MDC1 MISP MKI67 MPHOSPH10 MRE11 MSH2 MTA1 MTA2 MTREX MVP MYBBP1A MYEF2 MYH10 MYH9 MYL6 MYO1B MYO1C MYO1E MYO5A MYOF NAP1L1 NAT10 NCAPD2 NCOA5 NCOR1 NCOR2 NIFK NLE1 NOC2L NOC3L NOC4L NOL11 NOL6 NOL7 NOL9 NONO NOP14 NOP16 NOP2 NOP56 NOP58 NOSIP NPM1 NR3C1 NUCLEOLIN NUMA1 NUP107 NUP133 NUP153 NUP155 NUP160 NUP205 NUP210 NUP35 NUP43 NUP54 NUP85 NUP88 NUP93 NUP98 P4HB PABPC1 PABPC4 PAF1 PARN PARP1 PCBP1 PCNA PDCD11 PES1 PFN1 PGD PHC3 PHF14 PHF6 PHIP PLS3 PNN POGZ POLR1C POLR2A POLR2B POLR2E PRDX1 PRKDC PRP4K PRPF19 PRPF3 PRPF40A PRPF6 PRPF8 PSIP1 PSMD11 PSMD3 PSPC1 PTBP1 PUF60 PUM3 PWP2 RACGAP1 RACK1 RAD50 RAI14 RALY RAN RANBP2 RANGAP1 RBBP4 RBBP6 RBBP7 RBM14 RBM17 RBM19 RBM28 RBM34 RBM4 RCC1 RECQL RFC4 RIF1 RPL10A RPL11 RPL14 RPL18 RPL18A RPL23A RPL30 RPL4 RPL5 RPL6 RPL7 RPL7L1 RPL8 RPS14 RPS16 RPS3 RPS4X RPS5 RPS6 RPS8 RPS9 RRBP1 RRP1 RRP12 RRP1B RRP8 RRS1 RSF1 RSL1D1 RTCB RTRAF RUVBL1 RUVBL2 SAFB SAFB2 SART1 SEH1L SF3A1 SF3A2 SF3A3 SF3B1 SF3B3 SF3B6 SFPQ SIN3A SLC3A2 SLTM SMARCA1 SMARCA5 SMARCC2 SMARCD2 SMARCE1 SMC3 SMC4 SMCHD1 SMU1 SND1 SNRNP200 SNRPA1 SNU13 SNW1 SON SPEN SPTAN1 SPTBN1 SQSTM1 SRRM1 SRSF1 SRSF7 SRSF9 SSRP1 STAT1 STAU1 STRAP SUPT16H SUPT5H SYNCRIP TAF15 TAGLN2 TBL1XR1 TBL3 TCOF1 TCP1 TEX10 THOC1 THOC2 THRAP3 TLN1 TMPO TOP1 TOP2A TOP2B TOR1AIP1 TP53BP1 TPR TRIM28 TRIP12 TUFM U2AF2 U2SURP UBR5 UBTF UGDH URB1 USP39 USP5 USP7 UTP14A UTP15 UTP18 UTP20 UTP3 UTP4 VRK1 WDR12 WDR3 WDR36 WDR5 WDR74 WDR75 XPO1 XRCC5 XRCC6 XRN2 YBX1 YWHAQ YWHAZ ZC3H14 ZFR ZNF281 ZNF326
Column: CHEM-25-12644-s001.xlsx-ILS-1_PP_insoluble_fraction-Gene_name
Caption: Supplementary  Click here for additional data file

Paper: PMC6900183
